Paper: PMC12261644
Source: Rummagene, which extracts columns of genes from supplementary tables. Genes are given as human symbols even where the study used another organism, and not in the table's order.

Column: 40813_2025_Article_447.nxml-Table_4-Unnamed_0
Genes (8): BTN1A1, CACNA1A, SMARCA1, MAP3K14, FLT3LG, CHMP2A, GNE, SERPINB1
